Paper: PMC7278146
Gene lists read by software from the paper's tables and supplementary files (Rummagene). Names were converted to human gene symbols, whatever the organism studied; row order is not kept.

Column: 13059_2020_2049_MOESM3_ESM.xlsx-all_loci-gene
Caption: Fig. 5a left. After evaluating the corresponding genes according to published studies, we selected **3**  Additional file 3: Table S2. The candidate CAD associated genes with TCF21 binding, chromatin accessibility and chromosomal looping QTLs loci
Genes (37): ABHD2, AKAP13, ANGPTL4, ARNT, BMAL1, CABIN1, CACNA2D3, CCBE1, CDH13, DYM, EHBP1, EMP1, EPAS1, FLT1, FN1, IRF2BP2, KLF6, LDLR, LMO2, LYZL1, MIA3, MSI2, NCOR2, OGDH, PRIM2, PVR, SCARB1, SEMA6D, SETD4, SLC45A4, SMAD7, ST3GAL4, SVIL, TARBP1, TEAD1, TSHZ3, ZFHX3
